Paper: PMC9008048 (part 3 of 5)
Gene lists read by software from the paper's tables and supplementary files (Rummagene). Names were converted to human gene symbols, whatever the organism studied; row order is not kept.

Column: 41467_2022_29516_MOESM12_ESM.xlsx-Sheet1-ScRNAseq_HNSCC_DEG_per_cluster
Caption: single-cell RNA sequencing (ScRNAseq) of two tumor samples and one juxtatumor sample (Supplementary Table **9**)  Supplementary Data 9
Genes (1402): A2M, A4GALT, ABCA1, ABCC4, ABHD15, ABI3, ABL2, ACHE, ACKR3, ACOD1, ACOT7, ACP2, ACP5, ACSL1, ACSL4, ACTA2, ACTN1, ADA, ADAM12, ADAM19, ADAM28, ADAM8, ADAMDEC1, ADAMTS2, ADAMTS4, ADAMTS6, ADAP2, ADCYAP1, ADGRE2, ADGRG1, ADIRF, ADM, ADRB2, ADTRP, AEBP1, AHNAK, AHR, AHSP, AIF1, AK6, AKAP12, AKR1C2, ALCAM, ALDH1A1, ALDH2, ALOX5, ALOX5AP, ALPK2, ANGPT2, ANK3, ANKRD11, ANKRD22, ANKRD28, ANKRD33B, ANPEP, ANXA1, ANXA2, ANXA3, ANXA6, APLP2, APOBEC3A, APOBEC3C, APOBEC3G, APOC1, APOE, APP, AQP3, AQP9, AREG, ARHGAP10, ARHGAP22, ARHGAP24, ARHGAP29, ARID3A, ARID5B, ARL4C, ARL5B, ARMH1, ASAH1, ASB2, ASPM, ASPN, ATF3, ATF5, ATP13A2, ATP13A3, ATP1B1, ATP1B3, ATP2B1, ATP6V0D2, ATP8B4, AURKA, AXL, B3GNT5, B3GNT7, BACE2, BAG3, BANK1, BASP1, BATF, BATF3, BCAM, BCAS2, BCAT1, BCL11A, BCL11B, BCL2A1, BCL2L11, BCL2L14, BCL6, BCL7A, BEX3, BHLHE41, BID, BIRC3, BIRC5, BMAL2, BMP2, BNIP3, BNIP3L, BTG2, C11orf96, C12orf75, C19orf33, C1QA, C1QB, C1QC, C1R, C1S, C1orf162, C1orf21, C1orf54, C2, C2CD4B, C3AR1, C5AR1, C5AR2, CA12, CA2, CACYBP, CADM1, CADPS, CALB2, CALCRL, CALD1, CALHM6, CAMSAP2, CARHSP1, CAV1, CAV2, CAVIN1, CAVIN2, CAVIN3, CCDC138, CCDC28B, CCDC50, CCDC80, CCL13, CCL17, CCL18, CCL19, CCL2, CCL20, CCL22, CCL3, CCL3L3, CCL4, CCL4L2, CCL5, CCL7, CCL8, CCN1, CCN2, CCNB1, CCNB2, CCND1, CCND2, CCNG2, CCR1, CCR6, CCR7, CCRL2, CD14, CD160, CD163, CD177, CD1A, CD1B, CD1C, CD1D, CD1E, CD2, CD200, CD22, CD24, CD247, CD27, CD274, CD2AP, CD300E, CD36, CD38, CD3D, CD3E, CD3G, CD40, CD40LG, CD55, CD59, CD6, CD63, CD68, CD69, CD7, CD70, CD74, CD79A, CD79B, CD80, CD83, CD86, CD8A, CD8B, CD9, CD93, CDA, CDC20, CDC42EP2, CDC42EP4, CDCA5, CDCP1, CDH1, CDK1, CDKN1A, CDKN1C, CDKN2C, CEACAM4, CEBPA, CEBPB, CEBPD, CENPE, CENPF, CERS6, CFD, CFL2, CFP, CHAF1A, CHI3L2, CHML, CHMP1B, CHN1, CHPF, CHST2, CHST7, CIB2, CITED2, CITED4, CKB, CKLF, CKS1B, CLCF1, CLCN5, CLEC10A, CLEC12A, CLEC2D, CLEC4A, CLEC4C, CLEC4E, CLEC5A, CLEC7A, CLEC9A, CLIC2, CLIC3, CLN8, CLNK, CLU, CMA1, CMC1, CMTM2, CNN3, CNRIP1, COBLL1, COL15A1, COL1A1, COL1A2, COL3A1, COL4A2, COL5A1, COL5A2, COL6A2, COL6A3, COX7A1, COXFA4L2, COXFA4L3, CPA3, CPE, CPM, CPNE3, CPNE5, CPVL, CRABP2, CRADD, CREB5, CREG1, CRIM1, CRIP1, CRIP2, CRISPLD2, CRLF2, CRTAM, CRYAB, CRYM, CSF1, CSF1R, CSF2RA, CSF2RB, CSF3, CSF3R, CSRP2, CST3, CST7, CSTA, CSTB, CTC1, CTLA4, CTSB, CTSC, CTSD, CTSG, CTSH, CTSK, CTSL, CTSW, CTSZ, CTTN, CTTNBP2, CUL9, CXCL1, CXCL10, CXCL11, CXCL13, CXCL14, CXCL16, CXCL2, CXCL3, CXCL5, CXCL8, CXCL9, CXCR2, CXCR3, CXCR6, CYB561A3, CYBB, CYP1B1, CYP2S1, CYRIA, CYTL1, DAB2, DAPP1, DBI, DCN, DDR2, DEFB1, DEPP1, DERL3, DES, DHTKD1, DIO2, DIPK2A, DKK3, DLC1, DMKN, DMXL2, DNAAF1, DNAJA4, DNAJB1, DNAJB4, DNASE1L3, DPYSL2, DRAM1, DRD4, DSC2, DSE, DST, DSTN, DTHD1, DUOX1, DUSP2, DUSP4, DUSP5, DUSP6, EBF1, EBI3, EDN1, EFEMP1, EGFL7, EGLN3, EGR1, EGR3, EHD1, EHF, EIF2AK4, EIF4A3, EIF4E, EMILIN2, EMP1, EMP2, ENC1, ENDOG, ENG, ENPP1, ENPP2, ENTPD1, EOMES, EPB41L3, EPHB1, EREG, ERICH1, ERLEC1, ERN1, ERRFI1, ETS2, ETV3, EXD3, F13A1, F3, F5, FABP5, FADS1, FADS3, FAM111B, FAM43A, FANK1, FASLG, FBLN1, FBLN2, FBN1, FBP1, FBXO32, FCAR, FCER1A, FCER1G, FCGR1A, FCGR2A, FCGR2B, FCGR3A, FCGR3B, FCHSD2, FCMR, FCN1, FCRL3, FCRL5, FERMT2, FFAR2, FGD4, FGF7, FGL2, FGR, FHL1, FILIP1L, FKBP11, FKBP2, FLNB, FLT1, FLT3, FLT4, FN1, FNDC3A, FNDC3B, FNIP2, FOLR2, FOS, FOXP1, FOXP3, FPR1, FPR2, FPR3, FRMD4B, FSCN1, FSTL1, FTL, FUZ, G0S2, GADD45A, GADD45B, GADD45G, GALC, GALNT6, GAMT, GAPT, GAS6, GATA2, GATA3, GBP1, GBP5, GCSAM, GCSAML, GEM, GGH, GGT5, GIMAP4, GIMAP7, GJA1, GJB2, GJB6, GK, GLA, GLT1D1, GLTP, GLUL, GNAI1, GNB5, GNG11, GNG8, GNL3, GNLY, GNPDA1, GPAT3, GPM6B, GPN3, GPNMB, GPR137B, GPR157, GPR171, GPR183, GPR34, GPR35, GPR65, GPR84, GPRC5A, GPX3, GRAP2, GSN, GSTP1, GZMA, GZMB, GZMH, GZMK, H1-0, H1-10, H1-2, H2AC6, H4C3, HAMP, HAVCR2, HBA1, HBA2, HBB, HBD, HBEGF, HBM, HCAR2, HCAR3, HCK, HDAC9, HDC, HERC5, HERPUD1, HES1, HES4, HEY1, HIF1A, HILPDA, HK2, HLA-DMA, HLA-DMB, HLA-DOB, HLA-DPA1, HLA-DPB1, HLA-DQA1, HLA-DQB1, HLA-DRA, HLA-DRB1, HLX, HMMR, HMOX1, HMSD, HNMT, HNRNPU, HOPX, HOXB2, HPGD, HPGDS, HPSE, HRH2, HS3ST1, HSD3B7, HSP90AA1, HSP90B1, HSPA1A, HSPA1B, HSPA5, HSPA6, HSPB1, HSPB6, HSPD1, HSPE1, HSPG2, HSPH1, HTRA1, HTRA3, HVCN1, HYAL2, ICA1, ICAM1, ICAM4, ICOS, ID1, ID2, ID3, IDH3A, IDO1, IER3, IER5, IFI27, IFI30, IFI44L, IFI6, IFIT1, IFIT2, IFIT3, IFITM1, IFITM3, IFNA1, IFNA10, IFNA8, IFNB1, IFNG, IGF1, IGFBP2, IGFBP4, IGFBP5, IGFBP7, IGLL5, IGLON5, IGSF6, IKZF2, IL10, IL18, IL1A, IL1B, IL1R1, IL1R2, IL1RAP, IL1RN, IL22RA2, IL23A, IL24, IL27, IL2RA, IL2RB, IL32, IL33R, IL3RA, IL4I1, IL6, IL7R, IMPA2, INHBA, INPP4A, INPP5F, INSIG1, INTS6, IQCN, IRAG2, IRF4, IRF7, IRF8, IRF9, ISCA1, ISG15, ITGA1, ITGA2B, ITGA3, ITGAV, ITGAX, ITGB5, ITGB8, ITM2A, ITM2C, JAG1, JCHAIN, JSRP1, JUN, JUP, KCNH2, KCNJ15, KCNJ2, KCTD12, KIAA0930, KIAA1549, KIF11, KIF14, KIF2A, KIF2C, KIR2DL4, KIT, KLF2, KLF4, KLF5, KLHL21, KLK10, KLRB1, KLRC1, KLRC2, KLRD1, KLRF1, KLRG1, KRT1, KRT10, KRT17, KRT18, KRT19, KRT5, KRT6A, KRT81, KRT86, KYNU, LACC1, LAD1, LAG3, LAIR1, LAIR2, LAMB2, LAMB3, LAMC1, LAMP3, LAMP5, LAT, LAX1, LAYN, LBH, LCK, LDLR, LDLRAD4, LEF1, LEO1, LGALS1, LGALS2, LGALS3, LGALS3BP, LGALSL, LGMN, LHFPL2, LHFPL6, LIF, LILRA1, LILRA2, LILRA4, LILRA5, LILRB1, LILRB2, LILRB4, LILRB5, LIMCH1, LIPA, LMAN1, LMCD1, LMNA, LMO4, LPAR6, LPCAT2, LPIN1, LRCH3, LRG1, LRRC25, LRRC26, LRRK1, LRRN3, LST1, LTA, LTB, LTC4S, LUM, LXN, LY75, LY9, LYL1, LYPD3, LYST, LYZ, MAF, MAFB, MAFF, MAGEH1, MAL, MAN1A1, MAOB, MAP1A, MAP1B, MAP3K13, MAP4K4, MAPKAPK2, MARCKS, MARCKSL1, MAST4, MATK, MCAM, MCEMP1, MCOLN2, MDFIC, MDK, MEDAG, MEF2C, MEIS2, MERTK, METTL21A, MFAP2, MFAP4, MFGE8, MFHAS1, MGLL, MGP, MGST1, MID1IP1, MITF, MKNK2, MLKL, MLPH, MMP1, MMP12, MMP14, MMP19, MMP2, MMP23B, MMP3, MMP9, MMRN1, MNDA, MOB1B, MOB3B, MPEG1, MPZL2, MRC1, MREG, MRPL1, MS4A1, MS4A2, MS4A4A, MS4A6A, MS4A7, MSR1, MT1E, MT1F, MT1G, MT1H, MT1M, MT1X, MT2A, MTHFD2, MTSS1, MXD1, MYBL2, MYC, MYH11, MYL6B, MYL9, MYLK, MZB1, NAA25, NAAA, NABP1, NAIP, NAMPT, NAV1, NBL1, NBPF19, NCAM1, NCF1, NCF2, NCOR2, NCR3, NDFIP2, NDRG2, NECTIN2, NEFM, NEK8, NET1, NEXN, NFATC1, NFIA, NFIB, NFKB1, NFKBIA, NFKBID, NIBAN3, NINJ1, NINJ2, NKG7, NLRP3, NMB, NNMT, NOPCHAP1, NOTCH3, NPL, NR3C1, NR4A1, NR4A2, NR4A3, NRARP, NRG1, NRIP3, NRP2, NSMCE1, NT5E, NTM, NTRK1, NUB1, NUCB2, NUP62, NUPR1, OASL, ODC1, OFD1, OGFRL1, OLFML2B, OLFML3, OLR1, OPN3, ORC6, OSM, OTUD1, P2RX7, P2RY14, P2RY6, PACSIN1, PAG1, PALD1, PAQR5, PASK, PAX5, PBX1, PCED1B, PCLAF, PCOLCE, PCSK1N, PDCD1, PDE3B, PDE4DIP, PDGFA, PDGFB, PDGFRB, PDLIM1, PDLIM3, PDLIM4, PDPN, PEA15, PECAM1, PELI1, PERP, PFKFB3, PFN2, PGF, PGM2L1, PHACTR1, PHEX, PHLDA1, PHLDA2, PHLDA3, PI3, PID1, PIK3IP1, PIK3R1, PILRA, PIM1, PIM2, PKIB, PKMYT1, PLA2G2A, PLA2G7, PLAAT3, PLAC8, PLAC9, PLAT, PLAU, PLAUR, PLBD1, PLCB1, PLCG2, PLD3, PLD4, PLEK, PLEK2, PLEKHA1, PLEKHA5, PLEKHG2, PLIN2, PLK1, PLK2, PLOD2, PLPP1, PLPP3, PLPP5, PLTP, PLVAP, PLXDC2, PMAIP1, PMEPA1, PMP22, PNP, POGLUT1, POLB, POLR1F, POU2AF1, POU2F2, PPA1, PPFIBP1, PPIF, PPP1R14A, PPP1R14B, PPP1R15A, PRDM1, PRDX4, PRELP, PRF1, PRMT9, PROC, PROCR, PROK2, PRRG4, PRRX1, PRSS23, PSAP, PSAT1, PSD3, PSTPIP2, PTAFR, PTCRA, PTGDS, PTGER4, PTGES, PTGIR, PTGS1, PTGS2, PTMS, PTP4A3, PTPRE, PTPRK, PTPRM, PTPRS, PTX3, PVR, PXDC1, PXDN, PYHIN1, RAB11FIP1, RAB13, RAB20, RAB27B, RAB30, RAB31, RAB32, RAB7B, RAB9A, RAI14, RALA, RAMP1, RAMP2, RANBP2, RAPGEF2, RARRES2, RASD1, RASGRP3, RASSF4, RBMS3, RBP1, RCAN1, RDH10, RECK, REL, RETN, RGCC, RGL1, RGS1, RGS13, RGS16, RGS18, RGS2, RGS3, RHCG, RHEX, RHOB, RHOBTB3, RHOC, RHOU, RIGI, RIN2, RIPK2, RNASE1, RNASE2, RNASE6, RND3, RNF122, RNF144B, RNF19B, RORA, RRAD, RRBP1, RRM2, RSAD2, RTKN2, RUBCN, RUBCNL, RUNX2, RUNX3, S100A10, S100A11, S100A12, S100A13, S100A16, S100A2, S100A8, S100A9, S100B, S100P, SASH1, SATB1, SAV1, SCAMP5, SCIN, SCN7A, SCN9A, SCT, SDC1, SDC2, SDC4, SDCBP2, SDF2L1, SDS, SEC11C, SEC61B, SEL1L3, SELENOK, SELENOM, SELENOP, SELENOS, SEMA7A, SEPHS1, SEPTIN11, SERPINA1, SERPINB1, SERPINB2, SERPINE1, SERPINF1, SERPINF2, SERPING1, SERPINH1, SETDB2, SFN, SGCE, SGK1, SGO1, SH2D1A, SH2D1B, SH3BP4, SH3BP5, SHD, SHTN1, SIDT1, SIGLEC1, SIRPA, SIRPG, SLAMF1, SLAMF7, SLAMF8, SLC11A1, SLC12A3, SLC15A4, SLC16A10, SLC18A2, SLC20A1, SLC25A37, SLC2A1, SLC2A3, SLC31A2, SLC32A1, SLC39A14, SLC39A8, SLC40A1, SLC43A2, SLC44A1, SLC45A3, SLC5A3, SLC7A11, SLC7A5, SLC7A7, SLC7A8, SLC8A1, SLCO2B1, SLCO5A1, SLFN11, SLPI, SMAD1, SMIM5, SMOX, SMPD3, SMPDL3A, SMYD3, SNAI1, SNAPC1, SNX10, SOCS1, SOCS2, SOD2, SOX4, SPAG4, SPARC, SPARCL1, SPCS2, SPECC1, SPI1, SPIB, SPNS1, SPOCK2, SPON2, SPP1, SPRED1, SPRY1, SPTY2D1, SQSTM1, SRC, SRM, SSPN, SSR4, ST3GAL4, ST6GAL1, ST8SIA1, ST8SIA6, STAB1, STAP1, STEAP1, STMN1, STRBP, STXBP6, SUSD1, SVIP, SVOPL, SYNE2, SYNGR2, TACSTD2, TAF9, TAGAP, TAGLN, TAMALIN, TANC1, TASL, TBC1D13, TBC1D4, TBX1, TCEAL9, TCF4, TCF7, TCIM, TCL1A, TCN2, TCOF1, TDG, TENT5A, TENT5C, TEX9, TFPI, TFRC, TGFB1I1, TGFBI, TGM1, TGM2, THADA, THAP2, THBD, THBS1, TIGIT, TIMP1, TIMP3, TINAGL1, TLCD1, TLR2, TLR4, TM4SF1, TMEM150C, TMEM176A, TMEM176B, TMEM273, TMEM54, TMEM70, TNC, TNF, TNFAIP2, TNFAIP3, TNFAIP6, TNFAIP8, TNFRSF11B, TNFRSF12A, TNFRSF13B, TNFRSF13C, TNFRSF17, TNFRSF18, TNFRSF21, TNFRSF25, TNFRSF4, TNFRSF9, TNFSF10, TNFSF13B, TNFSF14, TNFSF15, TNFSF4, TNFSF8, TNFSF9, TNIP3, TNNI2, TNNT1, TNS1, TOP2A, TOR3A, TPD52, TPM1, TPM2, TPSAB1, TPSB2, TPSD1, TPSG1, TRAF1, TRAF4, TRAT1, TREM1, TREM2, TRIB1, TRIP10, TRPM4, TSC22D1, TSHZ2, TSPAN13, TSPAN15, TSPAN33, TSPOAP1, TSPYL2, TTI1, TTN, TTYH2, TTYH3, TUBA1A, TUBA1C, TUBA4A, TUBB2A, TUBB2B, TUBB6, TVP23A, TWIST1, TWIST2, TXK, TXN, TXNDC11, TXNDC15, TXNIP, TYMS, U2AF1, UBE2C, UGCG, UPP1, UTP3, UTS2, VAMP5, VASH2, VCAM1, VCAN, VDR, VEGFA, VEGFB, VIM, VIPR2, VMO1, VPREB3, VWA5A, WARS1, WDFY4, WFDC1, WNT5A, XBP1, XCL1, XCL2, XIRP1, YBX3, YES1, YWHAH, ZBED2, ZBP1, ZBTB10, ZBTB16, ZBTB18, ZBTB32, ZBTB38, ZC3HAV1, ZFAND2A, ZFAT, ZFHX3, ZFP36L1, ZFP36L2, ZNF165, ZNF331, ZNF503, ZNF683, ZNF704, ZNRF1

Column: 41467_2022_29516_MOESM13_ESM.xlsx-Sheet1-ScRNAseq_HNSCC_DEG_per_cluster_filtered_L2FC_1_and_padj_0_05
Caption: sample, but all cell types of the tumor microenvironment (TME) were sequenced (Supplementary Fig. **10**)  Supplementary Data 10
Genes (54): AIF1, APOBEC3A, CCL2, CCL20, CCL3, CCL3L3, CCL4, CCL4L2, CCL7, CCL8, CD14, CD300E, CEBPB, COXFA4L3, CTSB, CTSL, CXCL1, CXCL10, CXCL2, CXCL3, CXCL5, CXCL8, EREG, ETS2, FCER1G, FCGR2A, FCN1, FGL2, FTL, IDO1, IER3, IFITM3, IL1A, IL1B, IL1RN, IL6, INHBA, ISG15, LILRB2, LYZ, MARCKS, MS4A7, MT2A, PLAUR, PPIF, PSAP, PTGS2, SERPINA1, SOD2, TIMP1, TNF, TNFAIP6, TNIP3, VEGFA

Column: 41467_2022_29516_MOESM13_ESM.xlsx-Sheet1-Unnamed_1
Caption: sample, but all cell types of the tumor microenvironment (TME) were sequenced (Supplementary Fig. **10**)  Supplementary Data 10
Genes (52): ALOX5AP, APP, BCL11A, C12orf75, CCDC50, CD2AP, CD83, CLEC4C, CLIC3, CYB561A3, DUSP5, EGLN3, FCHSD2, GAS6, GPR183, GZMB, HERPUD1, HSP90B1, ID2, IL3RA, IRF4, IRF7, IRF8, ITM2C, LDLRAD4, LILRA4, LILRB4, MAP1A, NOPCHAP1, NR4A3, PLAC8, PLD4, PMEPA1, PPP1R14B, PTCRA, PTPRS, RAB11FIP1, RUBCN, SCT, SEC61B, SERPINF1, SLC15A4, SMPD3, SOX4, SPIB, STMN1, TAMALIN, TCF4, TRAF4, TSPAN13, TXN, UGCG

Column: 41467_2022_29516_MOESM13_ESM.xlsx-Sheet1-Unnamed_2
Caption: sample, but all cell types of the tumor microenvironment (TME) were sequenced (Supplementary Fig. **10**)  Supplementary Data 10
Genes (16): BCL2A1, EREG, FCN1, IL1B, IL1RN, LYZ, NAMPT, NLRP3, OLR1, PLAUR, PLEK, S100A12, S100A8, S100A9, SOD2, VCAN

Column: 41467_2022_29516_MOESM13_ESM.xlsx-Sheet1-Unnamed_5
Caption: sample, but all cell types of the tumor microenvironment (TME) were sequenced (Supplementary Fig. **10**)  Supplementary Data 10
Genes (16): APOBEC3G, CCL5, CD3D, CD3G, CD8A, CD8B, CRTAM, CST7, GIMAP7, GZMA, GZMH, GZMK, IFNG, NKG7, TNFSF9, TUBA4A

Column: 41467_2022_29516_MOESM13_ESM.xlsx-Sheet1-Unnamed_6
Caption: sample, but all cell types of the tumor microenvironment (TME) were sequenced (Supplementary Fig. **10**)  Supplementary Data 10
Genes (22): BATF, CD2, CD27, CD3D, CD3E, CD7, CLEC2D, CTLA4, FOXP3, ICOS, IL2RA, IL32, LAIR2, LCK, MAF, MAGEH1, NCOR2, SPOCK2, TIGIT, TNFRSF18, TNFRSF4, TNFRSF9

Column: 41467_2022_29516_MOESM13_ESM.xlsx-Sheet1-Unnamed_7
Caption: sample, but all cell types of the tumor microenvironment (TME) were sequenced (Supplementary Fig. **10**)  Supplementary Data 10
Genes (26): AIF1, ALDH2, AXL, C1QA, C1QB, C1QC, CD74, CLEC10A, CPVL, CST3, CTSH, CXCL9, FCER1A, FGL2, GSN, HLA-DPA1, HLA-DPB1, HLA-DQA1, HLA-DQB1, HLA-DRA, HLA-DRB1, LYZ, PPA1, S100B, SERPINB1, SPI1

Column: 41467_2022_29516_MOESM13_ESM.xlsx-Sheet1-Unnamed_9
Caption: sample, but all cell types of the tumor microenvironment (TME) were sequenced (Supplementary Fig. **10**)  Supplementary Data 10
Genes (9): BANK1, CD79A, HLA-DQA1, MEF2C, MS4A1, POU2F2, TNFRSF13B, TNFRSF13C, VPREB3

Column: 41467_2022_29516_MOESM13_ESM.xlsx-Sheet1-Unnamed_10
Caption: sample, but all cell types of the tumor microenvironment (TME) were sequenced (Supplementary Fig. **10**)  Supplementary Data 10
Genes (10): CCL5, CD7, CTSW, GNLY, GZMA, IL7R, KLRD1, NKG7, PRF1, ZFP36L2

Column: 41467_2022_29516_MOESM13_ESM.xlsx-Sheet1-Unnamed_11
Caption: sample, but all cell types of the tumor microenvironment (TME) were sequenced (Supplementary Fig. **10**)  Supplementary Data 10
Genes (71): ACSL1, ADM, AQP9, BCL2A1, BCL6, C5AR1, CCL3L3, CCR1, CEBPB, CLEC7A, CMTM2, COXFA4L3, CSF2RB, CSF3R, CXCL1, CXCL8, CXCR2, EGR1, ETS2, FCGR2A, FCGR3B, FFAR2, FOS, FPR1, FPR2, G0S2, GADD45B, GK, GLUL, HCAR2, HCAR3, HIF1A, ICAM1, IER3, IFIT2, IFIT3, IFITM3, IGSF6, IL1B, IL1R2, IL1RN, ITGAX, LST1, MNDA, MXD1, NAMPT, NCF2, NFKBIA, OSM, PELI1, PHACTR1, PI3, PLAU, PLEK, PPIF, PTGS2, RSAD2, S100A8, S100A9, SERPINA1, SLC25A37, SLC2A3, SLPI, SOD2, TAGAP, TLR2, TNFAIP2, TNFAIP6, TREM1, TRIB1, ZFP36L1

Column: 41467_2022_29516_MOESM13_ESM.xlsx-Sheet1-Unnamed_12
Caption: sample, but all cell types of the tumor microenvironment (TME) were sequenced (Supplementary Fig. **10**)  Supplementary Data 10
Genes (66): ACP5, APOC1, APOE, ASAH1, C1QA, C1QB, C1QC, C5AR1, CALHM6, CCL18, CCL4, CCL8, CCR1, CD14, CD163, CD63, CD68, CREG1, CSF1R, CTSB, CTSD, CTSH, CTSL, CTSZ, CXCL1, CXCL16, DAB2, FCER1G, FCGR2A, FCGR3A, FGL2, FPR3, FTL, GLUL, GPNMB, IFI27, IFI6, IL7R, LGALS3, LGMN, LILRB2, LYZ, MAFB, MARCKS, MMP12, MMP14, MMP19, MMP9, MS4A4A, MS4A7, MSR1, PILRA, PLA2G7, PLD3, PMP22, PSAP, RNASE1, S100A11, SELENOP, SERPING1, SLCO2B1, SPP1, TGFBI, TMEM176A, TMEM176B, TTYH3

Column: 41467_2022_29516_MOESM13_ESM.xlsx-Sheet1-Unnamed_14
Caption: sample, but all cell types of the tumor microenvironment (TME) were sequenced (Supplementary Fig. **10**)  Supplementary Data 10
Genes (64): ADCYAP1, AHR, AKAP12, ALDH1A1, ALOX5, ANXA1, APOE, AREG, CAVIN1, CD63, CD69, CD9, CLNK, CLU, CPA3, CTSD, CTSG, CTTNBP2, DUSP6, EXD3, FCER1A, GALNT6, GATA2, GCSAML, GRAP2, HDC, HPGD, HPGDS, HSPA5, IL33R, ITM2C, KIT, KRT1, LAT, LEO1, LGALS3, LMNA, LMO4, LTC4S, MAOB, MAST4, MLPH, MS4A2, NSMCE1, NTM, NTRK1, PLAT, PLPP1, PTGS1, RAB27B, RGS13, RHEX, SLC18A2, SLC45A3, SMYD3, SOCS1, TENT5A, TIMP3, TNFSF10, TPSAB1, TPSB2, TPSD1, TSC22D1, VWA5A

Column: 41467_2022_29516_MOESM13_ESM.xlsx-Sheet1-Unnamed_15
Caption: sample, but all cell types of the tumor microenvironment (TME) were sequenced (Supplementary Fig. **10**)  Supplementary Data 10
Genes (15): CCL5, CD2, CD3D, CD3G, CD7, CD8A, CXCL13, DUSP4, GZMA, IFNG, ITM2A, LAG3, NCOR2, NKG7, PRF1

Column: 41467_2022_29516_MOESM13_ESM.xlsx-Sheet1-Unnamed_16
Caption: sample, but all cell types of the tumor microenvironment (TME) were sequenced (Supplementary Fig. **10**)  Supplementary Data 10
Genes (16): CCDC50, CLIC3, CYB561A3, GZMB, IL3RA, IRF7, IRF8, ITM2C, LILRA4, PLAC8, PLD4, PPP1R14B, PTPRS, SERPINF1, SOX4, TCL1A

Column: 41467_2022_29516_MOESM13_ESM.xlsx-Sheet1-Unnamed_17
Caption: sample, but all cell types of the tumor microenvironment (TME) were sequenced (Supplementary Fig. **10**)  Supplementary Data 10
Genes (22): APOBEC3G, CCL5, CD247, CD7, CMC1, CRTAM, CST7, CTSW, GNLY, GZMA, GZMH, HOPX, IFNG, IL2RB, KLRC1, KLRD1, KLRF1, MATK, NKG7, PRF1, XCL1, XCL2

Column: 41467_2022_29516_MOESM13_ESM.xlsx-Sheet1-Unnamed_18
Caption: sample, but all cell types of the tumor microenvironment (TME) were sequenced (Supplementary Fig. **10**)  Supplementary Data 10
Genes (46): ADIRF, ANXA1, ANXA2, AQP3, C19orf33, CA2, CARHSP1, CD24, CRABP2, CSTA, CSTB, CXCL14, DSC2, EMP2, FABP5, GJB2, GJB6, GSTP1, HSPB1, IFI27, IMPA2, JUP, KLK10, KRT10, KRT17, KRT5, KRT6A, LAD1, LYPD3, MT1E, ODC1, PERP, PHLDA2, RBP1, S100A11, S100A16, S100A2, S100A8, S100A9, SDC1, SFN, TACSTD2, TGM1, TMEM54, TUBA1C, TUBB6

Column: 41467_2022_29516_MOESM13_ESM.xlsx-Sheet1-Unnamed_20
Caption: sample, but all cell types of the tumor microenvironment (TME) were sequenced (Supplementary Fig. **10**)  Supplementary Data 10
Genes (73): ALDH2, ANXA6, BASP1, BIRC3, CCL17, CCL19, CCL22, CCR7, CD274, CD40, CD70, CD74, CD83, CD86, CLIC2, CSF2RA, CST7, CSTA, CXCL9, CYRIA, DAPP1, DUSP5, EBI3, ETV3, FSCN1, GADD45A, GPR157, GSN, GSTP1, HLA-DPA1, HLA-DPB1, HLA-DQA1, HLA-DRA, HLA-DRB1, HSPB1, ID2, IDO1, IL4I1, ISG15, KIF2A, LAD1, LAMP3, LGALS1, MAP3K13, MARCKS, MARCKSL1, MGLL, MTHFD2, NECTIN2, NFKB1, NRP2, NUB1, PLAAT3, POGLUT1, PPA1, PTMS, RAB9A, RAMP1, RASSF4, REL, SERPINB1, SOCS2, SYNGR2, TBC1D4, TMEM176A, TMEM176B, TNFAIP2, TNFSF9, TRAF1, TSPAN33, TVP23A, TXN, ZBTB10

Column: 41467_2022_29516_MOESM13_ESM.xlsx-Sheet1-Unnamed_21
Caption: sample, but all cell types of the tumor microenvironment (TME) were sequenced (Supplementary Fig. **10**)  Supplementary Data 10
Genes (17): ASPM, BIRC5, CACYBP, CCNB1, CDC20, CDK1, CENPF, CKS1B, GSTP1, H4C3, MT1E, PCLAF, RRM2, S100A2, STMN1, TUBA1C, TYMS

Column: 41467_2022_29516_MOESM13_ESM.xlsx-Sheet1-Unnamed_22
Caption: sample, but all cell types of the tumor microenvironment (TME) were sequenced (Supplementary Fig. **10**)  Supplementary Data 10
Genes (109): A2M, ACTN1, ADIRF, AEBP1, AKAP12, ANGPT2, APP, ARHGAP29, BEX3, C11orf96, C1R, C1S, CALD1, CAV1, CAVIN1, CAVIN3, CCDC80, CCN1, CCN2, CCND1, CD59, CD63, CD9, CEBPD, CLU, CNN3, COL15A1, COL1A1, COL1A2, COL3A1, COL4A2, COL6A2, COL6A3, COX7A1, CRIM1, CRIP2, CTSK, DCN, DEPP1, DIO2, DSTN, EFEMP1, EGFL7, EMP2, ENG, FBLN1, FGF7, FHL1, FN1, GNG11, HES1, HSPB1, HSPG2, HTRA1, HYAL2, ID1, ID3, IFITM3, IGFBP4, IGFBP5, IGFBP7, KLF2, LGALS1, LGALS3BP, LHFPL6, MAP1B, MCAM, MDK, MFGE8, MGP, MMP2, MMRN1, MT2A, MYL9, NBL1, NNMT, NUPR1, PDLIM1, PDLIM3, PDPN, PLA2G2A, PMP22, PPFIBP1, PRELP, PRRX1, PTMS, RAMP2, RARRES2, RGS16, RHOB, RND3, S100A13, S100A16, SELENOM, SERPING1, SPARC, SPARCL1, SPRY1, TAGLN, TCEAL9, TCIM, TFPI, THBS1, TIMP3, TM4SF1, TPM1, TPM2, TSC22D1, YBX3

Column: 41467_2022_29516_MOESM13_ESM.xlsx-Sheet1-Unnamed_23
Caption: sample, but all cell types of the tumor microenvironment (TME) were sequenced (Supplementary Fig. **10**)  Supplementary Data 10
Genes (33): BATF3, C1orf54, CCND1, CD74, CLEC9A, CPNE3, CPVL, CST3, CXCL9, DNASE1L3, GSTP1, HLA-DPA1, HLA-DPB1, HLA-DQA1, HLA-DQB1, HLA-DRA, HLA-DRB1, ID2, IDO1, IRF8, LGALS2, LYZ, NAAA, PPA1, RAB32, RAB7B, S100A10, S100B, SERPINB1, SHTN1, TXN, WARS1, WDFY4

Column: 41467_2022_29516_MOESM6_ESM.xlsx-Sheet1-Unnamed_1
Caption: DC were necessarily selected (Supplementary Fig. 7). We identified 882 differentially expressed genes (DEG): 6**3**  Supplementary Data 3
Genes (469): ABCA4, ABCA9, ABCC5, ABCF2, ACOT7, ACSL5, ACTN1, AGO3, AHI1, ALDOA, ALDOB, ALG12, ANGPTL4, ANKRD13C, ANO2, ANXA2, AP3B2, APBB2, APOE, ARFIP1, ARG2, ARHGEF12, ARHGEF35, ARID2, ARID3B, ARID5A, ARL1, ATP5MF-PTCD1, ATP6AP2, ATP6V1B1, B3GLCT, BANF1, BAP1, BCDIN3D, BCLAF3, BFAR, BLTP2, BLZF1, BMERB1, BRSK2, BTBD10, BTG2, BYSL, C10orf88, C1QL2, C5orf58, C9orf40, CAMSAP3, CAPN15, CARD10, CASS4, CATIP, CBS, CCDC126, CCDC167, CCDC181, CCDC57, CCL3L3, CD209, CD28, CD2BP2, CD8B, CDAN1, CDC26, CDC42EP3, CDC6, CDK2, CEBPA, CENPW, CEP85, CFAP410, CHD7, CHIC2, CHST15, CIAO3, CIART, CIBAR2, CITED2, CLDN11, CMAS, CMTM6, CNIH4, CNST, COL15A1, COL6A3, COX7A2, CPLX1, CPNE6, CPNE9, CREB3, CRELD2, CRIPTO, CSF2, CSGALNACT2, CSNK2B, CTCF, CTRC, CTSE, CTSZ, CTTN, CUL5, CWC22, DCPH1, DDI2, DDIT3, DDR2, DHX15, DHX32, DKK2, DNAJB14, DNAJC28, DOCK10, DOCK6, DOLPP1, DVL3, DYNLT2B, E2F6, EDC4, EDEM3, EFNB2, EHD4, EIF1B, ELAVL4, ELOF1, ELOVL1, EMC1, EMC7, EMX1, EP400, EPC2, EPPK1, ERGIC2, ESPNL, ESRRA, F2RL3, FAM124A, FAM131B, FANCC, FAR1, FBXL18, FBXO46, FBXO6, FDX2, FGD6, FIGLA, FLG, FOXD1, FOXD4L3, FURIN, GAN, GCNA, GFAP, GLB1L, GLRX2, GMFB, GMPPB, GNL1, GNPNAT1, GON7, GPD1, GPR75, GRPEL2, GZMB, HAT1, HCCS, HECTD1, HEY1, HK2, HOMER3, HOOK3, HOPX, HRAS, HRH1, HSD3B1, HSP90B1, HSPA4L, HTT, HYOU1, ICOSLG, IGSF6, IL17RA, IL1RAP, IL27RA, INHBE, INIP, INPP1, IRF4, ISG20L2, ISL2, ITGAM, ITGB1BP2, ITPKC, KCNH7, KCTD11, KCTD5, KDM6B, KIF24, KLHL2, KLHL29, KRR1, KRT4, LAMTOR3, LARP1B, LARS2, LCP1, LIMK1, LMOD3, LMTK2, LRFN3, LRP11, LRP5, LRP6, LRPAP1, LRRC28, LYPLA2, LYRM1, MAD2L2, MAK16, MAOB, MAP1S, MAPK1, MCF2L2, MCM8, MEAK7, MESD, MFGE8, MFSD6L, MICA, MIEF1, MIER3, MKKS, MKNK1, MLNR, MLPH, MMD, MPHOSPH6, MRPL35, MSMP, MSTO1, MT1E, MT1G, MTMR6, MTMR9, MTOR, MYB, MYO1C, MYRF, NAA35, NAPG, NCF2, NCR1, NCR3, NDUFV2, NFKBIE, NIP7, NKAPL, NKIRAS1, NLK, NOG, NOMO1, NOP10, NPAT, NR2C2AP, NRL, NUDT15, NUDT5, PAK2, PAPSS1, PCARE, PCDHGA10, PCDHGA12, PCDHGB5, PCSK5, PDIA6, PDXDC1, PEX14, PGM2L1, PHAF1, PHEX, PHTF1, PIP5K1C, PKD1L1, PLA2G15, PLAA, PLAAT3, PLCD3, PLCD4, PLEKHA7, PLEKHA8, PLIN2, PLOD3, PMP22, POLE, POMGNT2, POMP, POP1, POP7, PPARD, PPIL1, PPL, PPM1E, PPP1R14C, PPP1R3F, PREB, PRF1, PROCR, PRR22, PRRC1, PRXL2A, PSMB3, PSMD6, PSTPIP2, PTPRM, PYROXD1, RAB14, RAB30, RAB3B, RAB5A, RAB7A, RABEP2, RAD18, RAP2A, RASL12, RBM8A, REEP3, RET, RGP1, RGPD8, RINT1, RMI1, RNASE1, RNF207, RNF25, RNFT1, RNGTT, RNMT, RPA2, RPS19BP1, RSRC1, RTL5, RTL6, RYR3, S1PR3, SACK1H, SCN5A, SEC11C, SELENOF, SELENOT, SERINC3, SERINC5, SERTAD1, SH3BP5L, SHBG, SIRPA, SIRT6, SIX5, SLC22A14, SLC22A4, SLC2A14, SLC30A3, SLC35B1, SLC35D1, SLC35E1, SLC35G5, SLC37A2, SLC39A12, SLC39A14, SLC4A1AP, SLC5A6, SLC6A17, SLC6A5, SORCS2, SPATC1, SPDYE4, SPTLC1, SRD5A3, SRP19, SRPRB, SSPN, ST6GALNAC4, STARD5, STX1B, SUCNR1, SYDE2, SYNJ2, TAC3, TACO1, TAF5L, TBC1D20, TBC1D23, TBXA2R, TDRD9, TEX14, TFPT, THRB, TIGAR, TIGD7, TIMP4, TIPE3, TKTL1, TLNRD1, TM9SF3, TMCO1, TMED6, TMED9, TMEM117, TMEM200A, TMEM44, TMEM47, TMEM81, TMSB10, TMX2, TP53RK, TRIB1, TRIM37, TRIM9, TSHR, TSR1, TTC39A, TUBB, TUBB3, TXNDC15, UBE2E1, UBE2M, UBL3, UBR3, UFM1, UGP2, UPP1, USP14, USP2, USP32, USP38, UTP11, UTP3, VANGL2, VAPA, VEZT, VIM, WDR36, WDR55, YES1, YIPF4, ZBTB6, ZCCHC17, ZFP37, ZFP92, ZFR, ZMPSTE24, ZMYND8, ZNF174, ZNF329, ZNF347, ZNF425, ZNF438, ZNF471, ZNF527, ZNF561, ZNF597, ZNF649, ZNF654, ZNF668, ZNF677, ZNF711, ZNF786, ZNF800, ZNF804A, ZNF843, ZSWIM6

Column: 41467_2022_29516_MOESM6_ESM.xlsx-Sheet1-Unnamed_2
Caption: DC were necessarily selected (Supplementary Fig. 7). We identified 882 differentially expressed genes (DEG): 6**3**  Supplementary Data 3
Genes (220): ACAA2, ADAMTS5, ADGRD1, ADGRE3, ADGRG1, ALPK3, ANKH, AP2S1, ARFGEF3, ARHGAP18, ATPSCKMT, BCAN, C12orf57, C1orf54, CA2, CACNA2D4, CADM4, CAMK1, CCDC18, CD1A, CD1B, CD36, CD6, CDCP1, CDH2, CEP72, CH25H, CIAO1, CIAO2B, CKLF, CKLF-CMTM1, CLDN1, CMTM2, COL23A1, CORO2B, CRACDL, CSF1R, CSF2, CSPG4, CXCR1, CYTH4, CYTL1, DBF4, DENND4C, DHRS9, DMPK, DPF3, ECSCR, EFCAB13, ENC1, EVL, EXOSC4, FAIM2, FAM168B, FAM43A, FBXO45, FCER2, FHL2, FHOD1, FILIP1L, FKBP14, FMNL2, FOXD2, GALNT6, GDPD4, GDPD5, GPT, GPX3, GSN, HACD3, HCAR1, HCST, HPGD, HS2ST1, HSPA6, HTR7, IGFBP6, IKZF4, IL36R, IQGAP3, IQSEC3, ITGA5, ITGB1BP1, ITK, ITPRIP, KBTBD8, KCNK13, KCNN3, KRT7, KRT73, KRT78, LAYN, LDLRAP1, LIPA, LONRF1, LYPD3, MAP4K3, MAPRE3, MAST2, MBP, MCTS2, MED22, MGAT4A, MICAL2, MLLT11, MMP3, MMRN1, MOB3A, MOSPD1, MPZ, MPZL3, MRPL41, MYO1D, MYO1E, NAGS, NCLN, NDUFS5, NOTCH1, NRSN2, NTSR1, OLFML3, P2RX1, PCDH12, PDE1B, PEAK3, PER2, PHLDA2, PIGR, PLCXD1, PLEK2, PLEKHG2, PLPP5, PLXDC2, PNP, PNPLA7, POLD1, POLE4, PPA2, PPFIBP1, PPM1M, PPP2R2B, PRAG1, PRKCH, PROS1, PRRX2, PRSS3, QPCT, QSOX1, RAB15, RAB17, RAC2, RAI1, REP15, RFLNB, RNF122, ROCK2, RUBCNL, RXRA, S100A16, S100A2, SACS, SDC3, SETD3, SHC4, SLC1A5, SLC20A1, SLC27A3, SLC2A3, SLC35B4, SLC49A4, SLC4A8, SLC9A5, SMAGP, SNAI3, SNCA, SPATA2L, SPATS2, SPR, SPRED3, SPRY4, SPTLC3, SSUH2, STAC2, STEAP1, STOM, STX1A, SYP, SYT11, SYT6, TACSTD2, TAL1, TAPT1, TINAGL1, TLN1, TMEM236, TMEM255B, TNC, TREM1, TRIB3, TRIM71, TRIM72, TRMT6, TSC22D4, TUBA4A, TWSG1, TXNDC17, UAP1, UBASH3B, UBE2J1, USP53, VASP, VPS9D1, VTN, VWA8, YWHAH, ZBED11, ZFP69B, ZNF106, ZNF318, ZNF780A
